Paper: PMC11545911
Gene lists read by software from the paper's tables and supplementary files (Rummagene). Names were converted to human gene symbols, whatever the organism studied; row order is not kept.

Column: RA-014-D4RA06023G-s001.pdf-1-S9
Genes (17): RPS29 FAU RPS18 RPS26 RPS15 RPS19 RPS16 RPS24 RPS23 RPS21 RPS13 RPS20 HTR1E RPS17 RPS28 RPS27 RPS25
